Paper: PMC12301976
Gene lists read by software from the paper's tables and supplementary files (Rummagene). Names were converted to human gene symbols, whatever the organism studied; row order is not kept.

Column: mmc5.xlsx-Sheet0-Supplementary_Table_2_List_of_proteins_identified_by_MS_analysis_reporting_protein_detail_and_O-GlcNAc_fold_changes
Genes (118): OXCT1 HK1 TIAL1 GOT1 P4HB TUBB2A PYGM SYN2 DPYSL2 TUBA4A UQCRC1 CAP1 SEPTIN11 PHF24 HSPD1 IMMT HSP90B1 NEFL RGS14 HNRNPUL2 PSMD11 MAPT SH3GLB2 PKM TUBB4B LGI1 CSDE1 TUBB3 CAMK2A DNM1 ATP1A1 PPP1R9B GMPPA RASAL1 UBXN7 ALDOC YARS1 PDCD6IP DPYSL5 DLG4 EPB41L3 CPNE3 GOT2 APBA1 ALDH18A1 ENO1 PPP2R1A PACSIN1 TSG101 HSPA5 DLG3 PYGB IRGQ AHCY NEFH ATP1A2 EEF2 DNM1L NHERF1 DPYSL4 CCT8 DSG1 RANBP3 SAMM50 HNRNPL FGG MTHFD1L ABI2 PPP1R21 CTNND1 JUP MAP4 ANXA7 CMPK2 ALDH9A1 TUBB CRMP1 PAFAH1B1 REPS1 DLD SNAP47 PACSIN2 ALDH5A1 EEF1G GPRIN1 NCAM1 TUBB4A ATP1A3 PCYT2 TUFM PSMC2 LMNA NSF STXBP1 ATP5F1B CCT6B GDI1 CTBP1 GFAP ACAT1 CTTN HABP4 HNRNPK CORO1A ME3 ACTR3 ALDH2 OGT GDA RAP1GDS1 BCAN KHSRP ALDOA ATP5F1A USP5 PDPK1 FSCN1 ENO2

Column: mmc16.xlsx-network_1-2000-2024_QIAGEN_All_rights_reserved
Genes (35): PSEN1 TNIK ARC GSK3B PLAT ZDHHC8 TREM2 CAP1 OGT BDNF LRP1 GRIA1 SLC30A3 EEF2 PACSIN2 LGI1 DLG3 EGR1 UCHL1 PPARA PCDH10 UBE3A CAMK2A NSF HSPA5 SYN2 DLG4 NCAM1 YWHAZ FSCN1 MAPT PPP2R1A ATP5F1B ATP1A2 MECP2

Column: mmc16.xlsx-network_2-2000-2024_QIAGEN_All_rights_reserved
Genes (33): ALDOA ATP1A3 GRIN1 CAMK2A EOMES GABRB3 GFAP NEFH ATP5F1A CLSTN2 S100B STAT3 PLAT CYP19A1 DNM1 TLR4 DLG4 NEFL SLC16A2 CCK HSP90B1 PPARGC1A ATP1A1 FMR1 BDNF DIO2 GRIN2B GRIA1 CTTN PPP1R9B SV2B APP GABRA1
